Paper: PMC9818000
Source: Rummagene, which extracts columns of genes from supplementary tables. Genes are given as human symbols even where the study used another organism, and not in the table's order.

Column: cancers-15-00070.nxml--Target
Caption: Among the many identified PDZ-domain-containing cargoes dependent on the SNX27-retromer-mediated endosome-to-plasma membrane recycling (see **Table 2**)  Identified binding partners of SNX27β2-ar5-HT4.a/RGIRK2GIRK3PTHRmGluR5FZD7GLUT1ATP7AASCT2RasOTULINNHE3DRAMT1-MMPDGKζZO-2AMPAβ1-arSSTR5CASPNR2CAQP2β-PixGitMRP4SorLAGRP17
Genes (8): ABCC4 AQP2 FZD7 GRIN2C KCNJ6 SLC1A5 SLC2A1 SSTR5

Column: cancers-15-00070.nxml--Subfamily
Genes (20): SNX10 SNX11 SNX12 SNX16 SNX18 SNX2 SNX20 SNX21 SNX22 SNX24 SNX29 SNX30 SNX32 SNX33 SNX4 SNX5 SNX6 SNX7 SNX8 SNX9

Column: cancers-15-00070.nxml--Target_ID
Genes (15): ABCC4 AQP2 ATP7A FZD7 GADD45G GRIN2C KCNJ6 KCNJ9 MMP14 OTULIN SLC1A5 SLC26A3 SLC2A1 SLC9A3 SSTR5
